Paper: PMC9956959
Source: Rummagene, which extracts columns of genes from supplementary tables. Genes are given as human symbols even where the study used another organism, and not in the table's order.

Column: gels-09-00137.nxml--Formulation
Caption: of formulations, with three center points. The outcomes of these runs are summarized in **Table 1**  The values of independent factors utilized for optimization of transethosomal preparations and the determined outcomes of dependent variablesA (%)F1F2F3F4F5F6F7F8F9F10F11F12F13F14F15
Genes (10): ATP5PF F5 F8 F7 F3 F2 F12 F9 F11 F10
